Gene lists read by software from the paper's tables and supplementary files (Rummagene). Names were converted to human gene symbols, whatever the organism studied; row order is not kept.

Genes (7): ALPK1 GAPDH TLR4 SLC2A9 SLC22A12 ABCG2 SLC22A3
Column: 40001_2022_Article_684.nxml--Gene
Caption: Venlo, The Netherlands. The amplification conditions were as follows: 37 °C reverse transcription for **1**  Primers sequenceGAPDHReverseSLC22A12ABCG2SLC2A9SLC22A3ALPK1TLR4IL1β

Paper: PMC9063158
